Source: Rummagene, which extracts columns of genes from supplementary tables. Genes are given as human symbols even where the study used another organism, and not in the table's order.

Genes (7): CD19, CD4, CD8A, FCGR1A, IL17A, KIT, PTPRC
Column: pnas.202102715.nxml--Antibody
Caption: Single-cell suspensions were labeled with fluorophore-conjugated anti-mouse antibodies (**Table 1**)  Flow cytometry antibodies used in current studyCD45CD3CD4CD8CD19CD64CD117IFN-γIL-17AFixable viability dye

Paper: PMC8488623
